Paper: PMC13626830
Gene lists read by software from the paper's tables and supplementary files (Rummagene). Names were converted to human gene symbols, whatever the organism studied; row order is not kept.

Column: jci-136-200550-s320.pdf-1-Gene_Name
Genes (39): ABHD12 AKAP13 APBB1IP ARHGAP45 ASAP1 BASP1 BIN2 C1QC CD2 CD74 CMSS1 CST3 CTSS CX3CR1 DAPP1 DOCK8 FGD2 GPR34 GZMA HPGDS IFI27 IL2RA ITGA6 LAIR1 LY86 MEF2C NAV2 NAV3 NR3C1 PENK PLXDC2 PTN RAD51B SCIN SLAMF7 SUSD3 TREM2 TSPAN8 UNC93B1
